Paper: PMC9126914
Gene lists read by software from the paper's tables and supplementary files (Rummagene). Names were converted to human gene symbols, whatever the organism studied; row order is not kept.

Column: 41389_2022_402_MOESM1_ESM.docx-3-Gene
Caption: kit (AS231-01, TransGen Biotech, Beijing, China). The primer sequences are listed in Supplementary Table **S1**  Supplementary Information
Genes (5): ALDH1A1, POU5F1, PROM1, SOX2, ZDHHC4
